Paper: PMC4669754
Gene lists read by software from the paper's tables and supplementary files (Rummagene). Names were converted to human gene symbols, whatever the organism studied; row order is not kept.

Column: cddis2014556x5.xlsx-Sheet1-Unnamed_16
Caption: Click here for additional data file
Genes (2285): RETN KIT TREM1 P3H4 CCR8 HSPE1 TGFBI HEMK1 EID2B P4HA1 HSPB3 SAA4 EPHA6 SAPCD2 SIPA1L2 ZNF594 VEGFA FCRL4 EFCAB11 NKRF BNC2 CTPS2 CYP2B6 CITED2 IRX3 VIT BEND5 ATG9B SIX2 NACAD ADH1B PCDH9 S100A9 UGT1A6 KCNAB1 RBBP8NL TROAP ANO2 CENPH MSX1 DEMA1 GGCT ITGBL1 TENT5B ZNF382 CLCN4 BICDL1 SP5 CCDC152 C15orf62 CKS2 ERO1A GDPD2 C22orf42 VWC2 BMP2 CCN4 ENTREP2 TNXB CPOX SNRPF ZBTB16 TMPRSS3 FAM3B CDCA2 KRT16 NXPE1 PTPRH FBXL22 PDGFRA TENT5C ABI3BP CAPN9 KLK8 PLK5 MBP FGF13 SLC2A13 EZH2 CMBL PIMREG CTSG SUFU GLRA2 SRCIN1 OXTR TCEAL5 CRTAC1 OTOP2 SFRP5 SEC16B CENPF TOX CEBPB CYB5R2 CCDC181 ETFBKMT AAK1 LPAR1 GAS2 C16orf54 NR6A1 CCDC170 TACSTD2 GRB7 HHLA2 TMEM130 AARD ZMAT1 TFRC PER1 GDNF PLEKHS1 IYD CCT2 UBFD1 ELAVL4 PRPH CFAP91 ORM2 BFSP1 PUS1 LIFR ADH1A ICA1L RGN CIMIP2C KDELR3 PMEPA1 PCNA BRCA2 LUZP2 LGI1 FANCI TOMM34 KIF11 VSX1 RFX2 DPEP1 SOCS2 PNLIPRP2 HES6 SYNE1 ACTRT1 DCLK1 SHC4 PLAC8 TMC7 CBLN2 REEP6 UGP2 FMN2 SYT4 ESPL1 BMP3 AMT HGH1 CHGB SHISA9 EXOSC3 SOBP LRRN4CL AGMAT CLDN14 ADORA3 MTBP EPOP PPP2R3A PDE2A FCRL1 FXYD5 GTF2IRD2 DESI1 LGALS2 PRRX2 TTR MS4A12 GMPS SMYD3 EIF4EBP1 CPB1 KRT14 OSR1 GTF2IRD1 SPOCK3 CD160 AMER3 TBC1D31 SLIT3 RASD2 DES MEST TSPYL5 ITGB3 WFDC2 SETBP1 IL17B PMCH ITGA8 TNFRSF10B CALHM3 FOXQ1 ZNF677 TMEM100 TMEM151B RNF152 ITM2A PSAT1 GAPT XKRX ZNF511 ISX EPHX4 ZIC2 PIP5K1B TMOD1 MUSTN1 CBX8 MYL2 SYNGR1 TLE1 SOX9 AJUBA ERBB4 PREX2 TNFRSF10C SLC39A4 GCHFR CFAP276 DHRS11 ANXA9 DGLUCY SMOX SLC22A11 SHMT2 PAICS TPX2 CTNND2 CNTNAP3B CIRBP KRABD1 ZNF671 SLC2A4 RBFOX3 F2 DNAAF9 SPART REEP1 KCNIP3 B3GNT6 LDLRAD2 CCR10 PLCE1 PMAIP1 TUBB2B GINS2 HASPIN PYGM DHFR NOP2 CLCA4 BOP1 CATSPERQ OLA1 BHLHE40 IER3 CABP7 TEX11 METTL24 SPRY4 KLHDC1 SULT1A2 LIG1 DBF4 INHBB TNFRSF13B ENPP6 PRDX4 ZWINT PPAT CPED1 GINS4 LDHA CDKN2A PDE4D ENTREP1 LPP GPR158 SLCO4A1 LRRIQ4 NCAM1 NPY1R SLC4A10 APOC1 STARD9 POPDC1 CTSV FCGBP SGSM1 CXCL9 AICDA CEMIP MFAP4 PURG TGM2 SLC17A4 UBD ANPEP EFCAB6 LRRC36 IL6R CBX3 SLC22A17 SH3BP4 SELENOP HCFC2 TIAM1 INTS13 ATP13A4 KCNJ14 SLC30A4 ASPG ZCWPW2 DPP6 AK5 CFAP410 NEBL MT1F ALPI NOB1 TNFSF12 SLC4A11 RNASE2 KAT2B MTFR2 ETV7 IGDCC3 MUC4 SNAI1 TCEAL7 NUF2 ETV5 ADAMTS6 TRIOBP SLC7A11 CDC14A SEMA3D SKIL FYCO1 C3orf18 POLM TRIM36 SLC25A22 FNDC11 EPHA7 RPS2 GOLGA7B P3H1 CLCA1 GPX2 SLC26A3 KRABD3 TLR10 PCSK5 NKD1 ZWILCH IRX5 INPP5A ITPR1 CHGA ABCB11 DUOX1 MRGBP CENPE KLC3 NOP56 CUX2 PDZRN4 TDRD10 NCAPG2 PLXNA1 KRT6B NPTX1 LAMA1 GPR84 ENC1 MMP12 KLHL7 RFC3 MAL ADRB2 NRXN3 KCNMB2 PRKAR2B KCNMA1 EVA1A CCDC150 IL11RA FCER2 PCLO KBTBD12 GATM RTL5 TLE4 SRL CXCL11 HSPA8 ITGA7 KIF24 PYCR3 ARHGEF6 AGRN PLEKHH2 FCRLA GPX3 SERTAD4 SPRR1A MSX2 S1PR5 MAP3K20 KIF23 PLPPR5 REEP2 ADGRB3 IRAK2 FRRS1L SPTB ALOX5 KRTAP13-2 CNTN3 PCDHB5 PRICKLE2 RBM43 PFDN2 POLR1B SOSTDC1 LYVE1 MZT1 MACROD2 SLC11A2 KY ALKAL2 HEPACAM2 KMT5B CBX6 CKAP2 UBE2QL1 ARHGEF19 GNG3 CEACAM1 RANBP1 MINDY4 PUS7 TOM1L2 FZD6 SERPINH1 BORA CDC42 MDFI BNIP5 NXPE4 RUMY4 RAD54L RBP5 CMTM5 ZNF880 GNG2 ICAM1 MYCT1 CRPPA CD274 PTGER4 PRKG2 MUC12 THRB ATOH1 NSG2 KCNE2 NMU ZNF695 ELANE SCIN AOC3 WNT3 DTL IL1R2 DDIT4 CXCL2 TTYH3 KYNU PDE8B XPO5 ESR2 GSTM5 APBA1 CCNA2 GPSM2 CCL4 KIAA0319 ZG16 CD19 CEP55 ABCC8 DMRTA1 OTX1 FOXN3 UQCC6 SGCG LONRF2 SEC14L2 RAD54B EIF4E3 ITLN1 CADM2 LMO3 CLEC9A RBM24 CD82 KLHL31 KIF20A ABHD3 TNFSF9 DSEL HMGB3 TUBA1C CLDN2 PDCD5 FAT4 HOMER1 MPDZ SH3TC2 HPGD TIMELESS KRT24 RXRG PRPH2 ZNF248 ADGRL3 GRIA4 RTN1 PADI2 SLC39A10 RPP40 B3GALT1 AEN RGS9 GZMB CCL21 ATP2B4 KIF14 TEX10 GUCA2A ACTBL2 LAPTM4B GIMAP7 UHRF1 SORBS1 HRK TTLL6 RCN1 DNAH10 GIMAP5 PIGR P2RX1 KRT222 DHDH FAP WNT2 EML5 ADRB1 BLM TIAM2 TNS1 SVOPL C1QTNF9 UNC13C GPER1 BTNL8 FXYD3 SMIM14 KCTD14 PJA2 SBSN TG TUBB3 DHRS9 PCLAF IL32 MAT1A SKA3 CCDC34 TPM1 RAD51AP1 ARHGAP11A SLCO4C1 ZNF703 CEP126 CMSS1 SOX10 DKK4 CBX2 DUOXA1 MAPK10 ABCA3 RGMA PACSIN1 VSTM4 PTN ATP1B2 RBMS3 SPEG CTNNBIP1 SLC10A4 CD163L1 EPHA4 CCT6A ZNF285 UBTD1 DNAH2 MYC TM4SF19 TRIB3 PDE6A COXFA4L3 CLU CDK1 TSPAN7 PPEF1 ZBED2 NEXMIF LZTS1 PAFAH1B3 ALK PRUNE2 FOXF1 GLDN IL11 RNF112 CFAP92 ULBP3 AMY1C NAALADL1 SPARCL1 PACC1 FAM135B VIPR2 OAS2 NCAPD2 NID2 CEP85L AKAP12 LRP8 HOMER2 CEACAM7 EFCC1 SLC3A2 IL1RN FHL5 PRKDC PLEKHG4 CHRNA3 ANKRD12 APBB1 P3H2 SLC25A34 SYN2 CHRM2 DNMT3B RIMS4 RRP12 KLHDC8B ETV4 COL1A1 NHERF4 IGFBP6 CDCA8 LY9 PCDH19 PLK4 ANO5 EPSTI1 FRMPD4 KNL1 KRT17 ATP11A ST6GALNAC6 APLN SQLE TWIST2 MASP1 NPM1 ZNF134 PPARGC1B DNAAF3 CYP4F3 NMB PCSK9 NLGN1 UNC5D FOXD4 GALNT17 GBA3 TAGLN GUCA2B FAXC BMERB1 STMN2 SH2D7 SLC6A16 FRMD5 FUT1 FBXL7 MYOM3 SLC6A7 KIAA0040 EZH1 SSTR2 NOS1 STRIP2 CDO1 SST IQGAP3 DRAM1 TMOD2 PCP4L1 FAM161B MAPK4 MYL9 EEF1A2 POC1B NPY2R ZSCAN18 FLRT1 HDAC9 TTC28 PKIB DUSP26 CDT1 HMGCS2 JAG2 CYS1 BRINP3 KCNIP4 DPF3 CNN1 MTCL3 PHLDA1 PCK1 APOBR GDF11 FAM184A PDPN VIP TTLL11 FABP1 ANGPT1 GPT2 EHBP1L1 SLITRK6 LEKR1 ACAT1 CLMN ZNF454 RECK MS4A10 TARBP2 LMO7 TNNI3 MYT1 TMIGD1 SLC16A9 MYOCD HERC3 ZIK1 RBCK1 CDCA7 POMP LOC391322 SGK1 GRAMD1A SDCBP2 ASPA ST3GAL3 MMP9 SLC19A1 SLC6A6 OGN VXN CACNA2D2 RAVER2 CAMK2B LRRTM1 PMP22 SPC24 CENPO ARHGAP20 SLC26A2 CLIC2 CNNM2 TAC4 OLR1 MIER3 CLIC5 ARHGEF9 FAM107A BLK NTNG1 LRRC8E GFRA1 DMD RCL1 TOP2A NEFL PRDM12 CALM1 CPNE7 CRACD NOPCHAP1 SRPX LILRB5 LIF STIL LRRN3 NNAT GRIK1 OIP5 FPR2 TIPE3 STAG3 SKA1 ARHGEF25 LIPC HTRA4 WSCD2 ZFP82 INSM1 PDE9A NOP16 GTSE1 ADTRP CYP26A1 SLC7A1 CFAP251 STAP1 SERPINA9 TMEFF2 FABP6 HTR1D NIT2 IGFBP1 RNFT2 ZNF347 GNA14 MMP7 TSPO2 OAS3 FKBP4 ZNF853 RADIL LBP TGFBR3 CLDN23 MND1 AKAP7 CSTL1 ASGR1 CD48 C2orf15 CHODL SLC5A7 GART EXO1 MTFR1 NR3C2 ZEB2 PDLIM3 PRELID3A MOCOS SCUBE2 TF HAPLN1 FNDC5 CDH11 ABCB5 ANGPTL1 MAP2 RGS13 PHF20L1 NEXN MT1H CENPK SH2D6 WFDC1 BATF RFX6 URB2 SHISAL1 DHRS7C MS4A2 TRPV4 NXPE3 SLCO2A1 ARHGEF39 MYEOV PHF19 GBP5 HAPLN3 KNSTRN GATAD2B PI16 ZC3H12C NKAIN3 CLEC17A ASB2 SLC23A1 PGR CAVIN2 UNC5C SYNE3 PDE7B EEF1E1 CD27 STAT1 SYNM AGRP SALL4 PCDHA3 HSPD1 MUCL1 RTEL1 MSH5 RAB36 RYR1 COL19A1 NKD2 MFAP3L PCOLCE2 CCND1 CELF4 RGS9BP APC2 VEGFD KCNA2 ECRG4 LBX2 KCTD9 CDKL2 SAXO5 S100B TCN1 SNAP91 MSI2 PRIMA1 CELSR1 ARHGAP15 PTGES SLC7A7 FLT3LG ANK3 FHAD1 ST6GALNAC1 PRDM16 LGR5 CENPU CFP CLEC3B FGL2 SEMA3G PEG3 UBE2S FOXD3 MFSD12 IFI30 GCG COL5A2 KIAA0408 MAN1C1 ZNF569 WFIKKN2 DPT EGFL6 SH3BGR MEGF10 SLC1A5 CHMP4C TMEM74B IGSF11 EXOC7 PNMA1 NECTIN3 PHYHD1 DTNA SPAG5 KIF5A CXCL3 C1orf115 PALM FGF18 RAB15 SFTPD ECE2 ARHGAP6 SEC31B LHFPL4 CRYAB CAMK2D SERPIND1 SLC2A1 LAMP3 FCRL5 GJB4 MSRB3 USP2 KIF2C NICOL1 ZNF536 SCNN1B ENHO PTGR2 CHPF MACC1 ARHGEF26 GPR35 GPR155 STAB2 AR CSE1L CEL CAV1 SORBS2 MEOX1 TNS2 TNFRSF13C SERP2 COL10A1 MAGOHB MCEMP1 GTPBP4 ADGRE2 EPHA3 SCD COL6A5 TIMD4 RALGAPA1 RCC1 UTP14A ACTR3B STC1 GPR15LG TCF21 CST2 PMFBP1 NFE2L3 FAM91A1 SELENBP1 CCNE2 CWH43 MPEG1 CA10 FBLL1 CCL3L3 QTMAN PHOX2B HECTD2 GPC5 RHOU RNASE3 INA CXCL1 EDAR CACNG7 ADORA1 TFAP4 RPF2 ALDH4A1 GAD1 POLR1C ZNF287 CHAF1B IGFL3 SOX4 VPS35L MAP6 MMS22L GPR143 ZNF879 CDC25A AADACL2 SLC27A6 ZNF655 TMEM191B TRPM6 LRRC73 MARCKSL1 ORAI3 CTSF AP3B2 ZZEF1 NELL1 CCL11 COL4A1 EPM2A DYNC2H1 MYOC XDH IGFBP2 FAM181B GPM6B MADCAM1 CA4 FEV SEMA6A C2CD4A ZNF606 CAV3 SPIB HACD4 KLK15 LRATD2 SLC16A3 MTHFD1L SVEP1 RBPMS2 HTR3C CST1 RAB9B CNTFR CHCHD7 FEZ1 RPL22L1 CERS4 CDH19 BCHE FCAR SLC5A6 SMPDL3A ZNF608 RETREG1 TBC1D1 HOXB8 CACYBP HKDC1 SCARB1 ZNF367 SIGMAR1 RCC2 GDF10 MATN2 ABHD8 TTN MT1M AMPD1 H2AX MICU3 PKHD1L1 ELMOD1 IP6K3 RANGAP1 TDP2 TRANK1 PHACTR4 CALCA HPCA SNTB1 RERG ENTPD5 KCNE3 TP53INP2 CD1C SLC16A10 NIBAN1 GNL3 CKS1B NPY TICRR CMTM7 REM1 NAP1L3 GFRA2 AGT CCDC169 CFL2 PDZD4 AKR1B10 GFRA3 VWCE ADAM33 VSIG2 ZNF610 P2RY14 IFT57 PTPRCAP CDK4 HSD17B2 ZNF469 ZNF415 PPP1R12B GAP43 FXYD6 CEP72 MLXIPL MYBL2 OVGP1 TEKT2 SYCE3 SCN2B VPREB3 PNPT1 CCNO PKDREJ SLCO1B3 SLC60A1 AKR1C4 PDK4 C12orf75 CCL3 UBXN10 PNCK MPPED2 TIMM8A TMEM253 C1QTNF5 PFDN4 BMP5 COX7A1 SLC8A2 TNFRSF9 DSCAML1 POLR1D RUMY1 SCN3B C3orf70 ZNF334 PAQR8 L1CAM SSBP2 SPOCD1 NWD2 NIBAN3 AKR1C1 NOX4 ADAMDEC1 NGFR MEIS1 CRHBP JAM2 CENPP HDX ANGPTL7 NR3C1 HIGD1A GREM2 C1QTNF2 DSCC1 PAM16 ZNF132 SLC25A4 EPHA10 RPL28 ACTG2 KRT18 FSIP2 S100A3 CLEC10A ORC6 HMGA1 BBLN RSPH9 CCDC69 DIRAS1 RASL12 ZNF350 CRTC1 RUNX1T1 CDKN3 IFITM2 PIERCE1 MXI1 BAALC SV2B RNF183 DAO TNFRSF12A ITPRID1 TLCD1 GAB1 ASF1B BFSP2 CLEC5A AHNAK GGT6 ZNF662 ATAD2 RELN CADM3 KCTD12 YARS2 FMO5 PLAUR RGS16 MAMDC2 ZNF660 BGN CES3 TIMP1 DNAJB5 PTTG2 SGCA ZNF575 ENTPD2 KRT6A SLC4A5 ZNF471 SERPINB5 RBM20 ADGRG1 LDHD NT5DC2 BTC PGGHG CLDN1 VARS1 EXOSC4 BMX ADAMTSL3 NMUR1 PABPC1L MAGEH1 PLK1 UXT ARHGEF37 NGB BUB1 TVP23A TRIM29 RSPO2 TNNT1 LRCH2 LPCAT1 GOLT1A WNT5B SHB CAD SLC9A2 SACK1H FAXDC2 CATSPER1 TRIM58 MOGAT2 RUNX1 DIXDC1 FAM50B KLB UGT1A8 FILIP1 XG BTBD16 SPIN4 NCAPG DNMT3A CHI3L1 CYP2S1 PEG10 KCNA1 GABRD AQP9 WDR4 NLGN4X OSM RCSD1 ZNF233 CADM1 GABRA2 SRD5A1 GTF3A GHR BARX2 STRA6 TCL1A COL11A1 CLPB ARHGAP11B FAM117A GPR19 TMEM25 CDCA3 ITGA2 CLGN RNF43 NPRL3 HS3ST6 ZNF568 NEFM YIF1B DGKZ PRELP HRCT1 SVIL PA2G4 ZNF593 DKC1 DMRTC1 FXYD1 TNFRSF6B FSIP1 RASGRP2 CERS1 KCNA5 TMEM132A PLPP2 QTGAL CHADL CFD DUSP4 PBX3 SLC7A14 EDN3 H2AC17 CDKL1 TRIM9 GK PABIR2 AKAP5 MFAP2 PLAU COLEC11 BEST2 FDCSP BTNL3 CCL28 CCNB1 FAM110A HTR4 FOXM1 GNAO1 CA7 GPR20 ZKSCAN7 APOC2 AHCYL2 CDHR3 SEMA3A LDB3 THSD7A TNNT3 MME FGFR2 CCL19 VSTM2A PPP1R14A AGTR1 LIX1 SRPX2 PLK3 CDH3 UGT2B10 SNPH TMEM74 PTPRS INHBA ISG15 SYP ARHGAP44 POU2AF1 FGF2 FCER1A NBEA PLAGL2 RUNDC3B CARTPT PNMA8B HSD11B2 CA12 TP53TG3 RET RIN1 CENPI SPRR3 C16orf89 LYNX1 SPHKAP TONSL F12 SNTG2 PRKACB CLMP VIPR1 METTL1 PER3 ADCY5 B4GALNT2 ZNF473 ADAMTS8 SPACA4 IL6ST NPR1 ERP27 CPNE8 NEU4 GUCA1B CCDC89 CXCR5 PTH1R KIF18A DNAI4 SMARCD3 ADCY9 FAM149A ANKRD22 ENTPD3 PRKCB TMEM35A CDC25B IRAG1 GCGR CNGA3 GPT FAM89A TLCD4 POPDC2 SIM2 PLN UGT2B11 UCHL1 PDXK ANKS1B NTN4 GARIN5A SMPD1 MROH8 FJX1 PPARGC1A NUSAP1 CHSY3 MTHFD2 SMYD1 PGM5 BTBD7 ARHGAP24 OGDHL IRF4 SYTL4 CD79B EPYC FRY ADHFE1 FAM53C KIFC1 ZDHHC9 WDHD1 PPBP TMEM132C SNCG STC2 ASXL3 PKP1 GLA SPC25 CD22 MMRN1 ATP6V1G2 AKR1B15 SRXN1 AIRE SMIM5 IFITM3 KIF4A NRG2 IGSF10 SIX1 AKAP19 ASPM KIF1A PHLDB3 LMNB2 MAOB TRIM63 MYH11 CAP2 LMTK3 KCNAB2 CHST1 DAND5 GAS7 WDR12 ICA1 GSC CCR9 RPN2 NUP58 ANXA4 KRTAP13-1 COMT SBNO2 MEIS2 RCAN2 PLCXD3 RHBDF2 SCG2 CHST5 BBC3 ARL4D LARGE2 SKIDA1 PTGS1 CASQ2 RRP9 RAN LRRC3B GSN RAD18 NOP58 GPR18 PCDH20 CAMK2G LGALS4 DNER FSCN1 GYPC PLA2G5 RAD51 CA2 CTNNA3 ZNF135 CHRNB2 P2RY12 BEST4 GPLD1 SMCO2 EPHA2 PRKAA2 SYPL2 CA14 TSPAN2 DORIP1 TMEM255A MYOT CBX7 ANXA3 FBLN1 SINHCAF TUBAL3 ASTN1 SCGB2A1 PLCL2 ADA HOGA1 ULBP1 XKR4 SLC12A2 FABP2 CNTN1 DBNDD1 UBE2C GRHL1 RYR3 SPINK5 RIPK4 AP1S3 SAA1 RIPPLY2 TSPAN18 FGF11 AUNIP DNAJC28 BTG2 TPH1 RRAD AZGP1 ATCAY C4BPB SAA2 RTKN TMPRSS5 BSN OCIAD2 MAOA CKB NEK2 TLX2 TDP1 GALNT6 BTLA PRSS22 NNT COL4A6 TTLL7 EPHB3 CABYR CLDN8 KPLCE OR51E2 SLC22A23 FLNC ADAM12 CSRP1 RPS6KA6 CFI MELTF SPON2 PLAC9 DOK7 CP ITPKB SLC7A5 CA9 LYAR MMP11 LMCD1 PHLDA2 NDN KIF26B ATP2A3 CXCR2 BEX4 PLEKHG4B FIGN KIF5C SOD2 FOXP2 CR2 RND2 GJB2 PLP1 SERPINA5 NEUROD1 KCNA3 DMPK SCNN1G MDGA1 PTGDR2 PPA1 CAPN13 BEND4 TGFB1I1 MATN3 IL23A SGO2 INSC MCM2 SHISA2 NRXN2 TCEAL2 PRRG1 S100A2 SAT1 EPB41L3 DCLK2 NXT2 SLITRK3 FLVCR1 IPCEF1 PLCL1 SORCS3 SULT1B1 FLNA MSLN AQP8 PITX2 MOSPD1 EFNA3 H3C15 TMTC1 FNBP1 CASD1 KIAA0513 FOXF2 ITM2C LY6H ATP8B1 ARMCX4 TAC1 POFUT1 CXCL12 PLCD3 SALL2 ECT2 DEPDC1B ANK2 EPB41L5 SCARA5 DNASE1L3 NEK10 SH3GL2 MMP10 HOXD1 CYSRT1 SNX22 JPH1 CSTB MPZ PCDH18 CCDC7 SEMA3E HILPDA ZNF185 FGFR1 SPATA4 MKI67 SMC4 CASZ1 S100A11 ZNF697 HJURP SYNPO2 GLP2R NRAP HPSE2 LOXL4 AHRR CCL23 DSG3 BAIAP2L1 FGF12 TSPAN11 SCN4B KLK3 KCNG3 HLF WT1 RPS6KA5 C11orf86 C14orf132 FCRL3 POLR1A FLYWCH1 IRF7 NAP1L2 TBX15 UGT2B15 CAND2 ANGPT2 OSBPL3 PTBP2 SSPN BID KIF16B TUB CRABP1 TCF7 ANKRD35 BRIP1 PHGR1 UBE2T GSTM2 GRIK3 YDJC CAPG DGKB FOSL1 CELA3A GDF1 SGK2 RAB6B CENPN HSPB7 ROR1 NUDT14 HAND1 SULT2B1 TNFRSF17 ADAMTSL1 CD40LG LHFPL7 CHL1 PTGFR PDE1C NELFCD MYBBP1A CXCL16 TMEM240 DTX1 SPRR2A SLC51A CNTNAP3 SLMAP CPAMD8 PDE3A ANO7 MAPDA CTNNA2 DAAM2 PPM1N SYTL2 ABLIM2 SLC30A10 HSPB6 PRR7 CCDC180 GRIA2 ACAN CC2D2A H2AC25 ALKAL1 B3GAT1 LYN CIPC GNAI1 CPEB1 PCM1 PTPRZ1 UTS2B PLCD1 CCBE1 CXCL8 FANCD2 WSCD1 TAS1R1 GABPB1 PITPNM3 KIF20B DPP10 CPLX1 NR5A2 DSC3 LOXL2 ZNF43 COL4A5 DLGAP5 BCAS1 SPATA12 GJB5 NEDD4L PYCR1 IL2RA RRM2 SLC35F1 SLC9A9 ABCA8 DUSP14 LDB1 ZSWIM5 PIANP ADH6 CBFB FTSJ1 HAND2 SI P2RY1 TCEAL6 IL1A FANCA KCNN3 NR1H4 HNF1A PTGDR CENPW PLAC1 IRAG2 ASPHD1 CCL26 RBPMS EDNRA SPINK2 SNX29 TOP1MT TRIM50 MAPT TCEA3 OSBPL1A HM13 KIAA1549 DDIAS ADGRD1 TNS4 FOXS1 KCTD4 PLCD4 RGS5 MPP2 RFC4 CLCN5 E2F7 ADH1C ZP3 NFATC4 GPRIN1 PSRC1 ZNF540 GLIPR2 SPATA13 DLG2 WNT6 UCN2 CORIN KCNB1 NOL4 CACNB2 SNRPB MMP14 FCRLB IFITM1 DPYSL5 C1orf21 MUC2 KRT23 NTRK3 BEX1 FRMD3 PDCD4 IL1RAP TRIM11 CA1 LVRN PRR19 AFF3 SLC4A4 TINCR COL7A1 ECM1 PTCHD1 MB CDC45 GNB1L NRXN1 PLPP1 DONSON TGIF1 ARMC10 NXPH4 CYRIB LARP6 KLK7 CACNA1H ASNS ATP1A2 LAIR2 KCNH8 CGREF1 BCL2 IBSP CSRNP3 HMMR GPRASP2 RRS1 ETFDH KIRREL3 DPCD ESM1 KRT80 STMN4 MOB3B NUP62CL KLK6 LRRK2 GCSAM VSNL1 PID1 KAT2A NLE1 SMTN CCN5 ITIH5 APOA1 PCSK2 ACACB LMOD1 ZNF793 ADAMTS1 RIMKLB APOBEC1 KLHL35 C10orf105 LDHB PHLPP2 CXCL17 SMDT1 ARG2 DCUN1D5 KLRB1 FIRRM CBFA2T3 LRRC7 TMEM200B VAPA ACADS ST8SIA1 H4C6 SHISA3 PTPN21 CEND1 SHOX2 MRGPRF FLT3 MAP4 SAG NTN1 SLC6A19 KCNC1 TLX1 TRIP13 SNX1 CPLX2 PPP2R2B OLFML2A FGFBP2 LEMD1 CYP27B1 GFUS ZNF582 PUM3 FOXP3 BMAL2 SYT7 LRP11 FGFRL1 LY6E PLIN2 OR1E1 GPM6A PGF TRPM2 TKT E2F5 VN1R1 ATP6V0D1 SLC52A2 KICS2 RERGL HCAR3 PARPBP CHRDL1 IER5L GNA15 TMEM236 SVOP NMNAT2 SYT8 FAM151A ABCA6 CD177 ZCCHC18 HSPH1 SULT4A1 RIC3 CCNE1 MYLK PPM1L PIRT NKX3-2 NONO AQP1 ADAMTS12 DNAAF11 E2F1 CTHRC1 GRIN2A CLIP3 ADARB2 EML1 FER1L6 BAMBI NOVA1 HPGDS CXCL10 RDH5 NXPE2 PKNOX2 MSMP ARMCX1 DIO2 CIBAR1 OLFM1 CACNA2D1 C1QTNF7 MYOM1 CLEC4D FETUB MAGI2 CCNF HS1BP3 ZFP2 GABRB3 JCHAIN PABPC5 MS4A1 CLIP4 GRIN2D ULBP2 CLDN5 TESC OTUB2 SYT10 NPM3 SLC8A1 MCM4 IMPDH1 MGAT4C COXFA4L2 SHISA6 BMP7 CMA1 HACD3 ACKR1 PLEKHO1 JPH4 ADAM8 C2 CLIC3 RARG CRTAP CIT BIRC5 POLR3G KLF9 BOC TSPAN32 SCLY MDH1B UGT2A3 KL SLC11A1 DCAF13 RAE1 SPP1 CDCA5 CNTN2 NAAA GRHL3 PMP2 ADAMTSL4 CDH10 CCNB1IP1 SCGN BCL2L12 NOD2 TEDC2 SCN7A ANLN PNPLA3 PLEK2 CTSH HELZ2 SHCBP1 RAB30 MMP1 VDAC1 ALDH1A1 VWA2 LAMC2 MC1R NDC80 ZNF587 DST STOX2 FERMT1 DLX1 SCN9A CD276 MST1 NEB PTTG1 SORCS1 KCNJ12 KRT6C TAFA2 C7 TMPO KCNJ15 INSL5 KIF15 TXNIP SAMD10 RIPK2 H3C10 LOC728392 SPMIP6 TAGLN3 CNR1 RUVBL1 KBTBD3 SLC17A9 LCN6 ZFR2 LIMS2 TRIM59 MET LRRC19 TMT1A GCNT2 LPL TAP1 CDC25C SFTA2 NIFK

Column: cddis2014556x8.xlsx-Sheet1-Supplementary_Table_4_Common_genes_which_were_predicted_to_be_regulated_by_downregulated_microRNAs_in_CRC_and_genes_found_to_be_upregulated_in_CRC
Caption: Click here for additional data file
Genes (789): TNNT1 CXCL11 LAMC2 MYEOV AGT CIBAR1 ZIC2 STIL PKP1 RFC3 HM13 SMOX GPX2 SLC12A2 MSI2 SCD HASPIN STRIP2 ENTPD2 KIF26B PRKDC YARS2 RNASE3 SLCO4A1 PUS1 POFUT1 CSE1L RRS1 SACK1H GAS2 PMFBP1 SAA1 SERPIND1 TRIM29 TRPV4 TDP1 LGR5 CENPK GARIN5A CENPN KRT6A CMTM7 GPT2 BMP7 GK SAA2 NIFK FCRLB VARS1 CYRIB PPA1 ADGRE2 VEGFA SERPINH1 EGFL6 HTR1D TKT PYCR1 RPL22L1 MMP14 RPN2 COL7A1 PFDN2 KLK7 SIM2 LMCD1 WT1 PDXK OLR1 SEC14L2 CTSV GPR143 EPHB3 IL1RN DUSP14 HJURP EXO1 IRAK2 IER5L SNRPB RNFT2 TNFRSF9 CLCN4 MMP11 MFSD12 KIAA0040 ARHGEF19 PCSK9 CCL26 CCDC34 UTP14A POLR1B MTFR1 DNMT3B CABYR S100A2 CYP2B6 TRIB3 PPEF1 NUDT14 GUCA1B CTPS2 CFI RCC1 ZNF511 CYP4F3 SCARB1 HSPA8 MMP10 SIX2 COL5A2 ANKRD22 MAP3K20 CAD KIF2C CCR8 BGN MLXIPL PRDM12 PLAGL2 SIX1 OCIAD2 ITGA2 PPAT SEC16B SPRY4 SHISA2 IL1RAP RTKN PRRG1 HNF1A RANGAP1 CXCL3 CENPI SAT1 PLEK2 S100A11 MELTF NONO CYB5R2 MTHFD2 AJUBA CCL4 SNAI1 GABRD FAP SAMD10 CPLX1 NXPH4 KIF23 MCM4 JAG2 SRPX2 POLR1D TROAP SOX4 ARHGEF39 ENC1 TMEM74B IL11 CST1 SYT7 TNFSF9 HAPLN3 RUMY1 GPSM2 SPACA4 FOXS1 CDC25B PFDN4 TTYH3 IFI30 PYCR3 CLDN1 BORA GCHFR TMC7 GTPBP4 TIMM8A SBNO2 SUFU BRCA2 RARG RCN1 C2orf15 CKS2 ALKAL1 RAB36 ASF1B TFAP4 MFAP2 NPM3 MSLN DBF4 KNSTRN H2AX ATP11A GALNT6 GINS2 ALDH4A1 PNPLA3 PHLDA2 CCNE1 BATF CELSR1 SLC7A5 HOXB8 SRD5A1 RAD51AP1 TOP2A CORIN NMB CDC25A IFITM3 BNIP5 LRRC73 MKI67 POLR1C CACYBP SLC2A1 FANCA CXCL8 NLE1 RPP40 TICRR CCL3 ADGRG1 ZNF469 SLC11A2 KIF14 CFAP251 PLEKHG4 SPON2 SLC7A7 TAP1 LRP11 MC1R FHAD1 ANGPT2 FOXP3 PGF CXCL17 DSCC1 CENPU FGF18 CHPF FANCD2 SAPCD2 IGFBP2 PARPBP GFUS ERP27 WDHD1 ETV7 KIF18A KCNAB2 GRHL3 ABLIM2 DNAH10 HELZ2 RAD51 MSX2 PCLAF LMTK3 LBP IFITM2 IL1A IER3 DSC3 HSPH1 RIN1 P4HA1 RAD18 CCL3L3 TMEM132A PAICS ITGBL1 IL2RA ADAM8 MATN3 EDAR POLR1A RPL28 ARG2 CLEC4D RUNX1 GNB1L SHB BBC3 SLC5A6 DUSP4 PUS7 CPNE7 CENPF MTHFD1L CCN4 FOSL1 PPBP MARCKSL1 MEST CCDC150 OAS2 ANXA4 CXCL16 PSAT1 GDF11 TRPM2 ATG9B CDCA3 SLC3A2 CENPP RAE1 LIF DTL CXCL1 VWA2 KCNH8 ICAM1 ERO1A HACD3 IMPDH1 EFNA3 TUBB3 OXTR CHCHD7 KRT14 CBX3 TNFRSF6B LYN MET GJB4 CDKN3 ECM1 OLA1 SPRR2A KIF20A KIF24 CLDN14 ZNF367 E2F1 GART AGRP DNAH2 CKAP2 BIRC5 NCAPD2 ADAM12 FGFRL1 RUVBL1 PMAIP1 LAPTM4B PDPN TMPO PMEPA1 CDCA5 KRT17 ULBP1 ASNS RAB15 MCEMP1 IBSP RANBP1 UBE2C CHSY3 OTUB2 WNT3 YDJC GTSE1 NOD2 CD276 F12 E2F7 GPR84 PRRX2 SHOX2 IFITM1 PLK3 EXOC7 BOP1 LOXL2 NKD1 ACTR3B FTSJ1 RFC4 PDCD5 FLVCR1 TRIM11 SPATA12 NKD2 MAGOHB OTX1 COL11A1 AUNIP SCLY KIFC1 SLC6A6 POLR3G CDH3 PSRC1 NUP62CL TBC1D31 KRT18 TLX1 TGIF1 ANLN DDIAS SLC7A11 RIPK4 KRT16 EIF4EBP1 MSX1 BTBD16 ARHGAP11A SINHCAF CDH11 SHCBP1 LRRC8E IGFBP1 GJB2 AP1S3 NELFCD RAD54L FOXD4 SLC52A2 HMGA1 UBFD1 TBX15 CCNE2 KIAA1549 CLPB RRM2 LARP6 ASPHD1 SAA4 ANXA3 ECT2 FUT1 GNA15 JPH1 AGMAT INHBB LPCAT1 SLC7A1 PRSS22 FJX1 SLC16A3 NOX4 FAM89A HMGB3 PRELID3A FABP6 PLAU LMO7 EDNRA DPEP1 SALL4 MDFI AKR1C4 GPR19 RAD54B RHBDF2 ACAN RBCK1 SH3BP4 TNS4 PABIR2 NEBL GZMB TMPRSS3 TNFRSF10C DSG3 ZNF473 TNFRSF10B TREM1 NUSAP1 LEMD1 P3H1 S1PR5 KCNE3 CATSPER1 LIG1 FANCI ESPL1 ALOX5 GBP5 CLDN2 MYBL2 CDC25C GNL3 CEP72 ZNF593 OSM ZWINT KIF11 OSBPL3 RCC2 EXOSC4 RCL1 HMMR CENPE FZD6 ZNF185 PLXNA1 PLK1 FAM3B TNFRSF12A DDIT4 NR6A1 SLC25A22 DNAAF3 KCNJ14 TRIP13 SPRR3 DHFR FKBP4 CDCA8 VDAC1 KRT6B ZNF695 INHBA REEP6 NOB1 KLHL31 NEB TOMM34 SERPINB5 CCT6A LBX2 CHMP4C TARBP2 FOXM1 CYP27B1 EPSTI1 FOXQ1 PABPC1L DBNDD1 BID COXFA4L2 PGGHG SRXN1 NKRF KRT23 MAT1A SLC4A11 ESM1 SMC4 KCNJ15 GRAMD1A CTSH CTNNBIP1 TACSTD2 CDT1 OVGP1 PIMREG LDHB MFAP3L GAD1 CFAP92 CCDC170 NIT2 CENPO SPC25 TIMELESS COL10A1 QTMAN XPO5 ADAMTS6 IL23A EXOSC3 ZWILCH GINS4 SLC39A10 KCTD14 SPRR1A MMP12 BBLN LY6E WNT2 ARMC10 C1QTNF5 SOX9 SPAG5 CHI3L1 BAALC CDCA7 MME CEP55 RGS16 TLCD1 CD82 TMPRSS5 IYD CBX2 ANXA9 ZNF697 XKRX ORM2 IRX3 HSPE1 MYC CMSS1 AZGP1 ULBP2 CYP2S1 STRA6 APLN METTL1 XG ETV4 SNTB1 CXCL10 FERMT1 SBSN DOK7 DCUN1D5 PA2G4 FAM53C INTS13 NEK2 BRIP1 FCAR ZDHHC9 SGO2 MTBP DUOX1 CDKN2A FGF11 STC2 STC1 KLK6 OIP5 WDR4 IRX5 ZBED2 KIF15 RNF43 PNPT1 SLC19A1 CEMIP KLHL7 GOLT1A MOSPD1 FSCN1 CCNF GJB5 OAS3 PLK4 TCF7 UCN2 LZTS1 RUMY4 DGKZ CPOX ETV5 EEF1E1 PHLDA1 TEDC2 MYT1 LAMP3 MYOM3 MTFR2 BLM SP5 PITX2 FAM91A1 DKC1 S100A3 FPR2 CBX8 BAIAP2L1 CLEC5A ZNF587 SPATA13 GRHL1 GPRIN1 APOC2 COMT TAC4 ICA1 SOD2 SLC1A5 RIPK2 DEPDC1B NPM1 RRP12 TESC CA9 GPR35 DIO2 NT5DC2 VSNL1 RNASE2 KRT80 KNL1 AQP9 BAMBI CKS1B KDELR3 E2F5 MND1 TGM2 FRMD5 RBBP8NL POMP TM4SF19 SLC11A1 SHMT2 AGRN CHAF1B CCNA2 EZH2 NCAPG2 CENPH SLCO1B3 PHF20L1 ADORA1 ADA LDHA STAT1 PACC1 BICDL1 MRGBP NFE2L3 CYP26A1 HKDC1 PCNA TPX2 LMNB2 POLM ASGR1 CTHRC1 DNAAF11 SH3TC2 HOMER1 CD274 TGFBI UBE2S UHRF1 CGREF1 MMP9 CXCL9 FXYD5 DLGAP5 GRIN2D HES6 LRP8 KIF4A CXCL2 SPIN4 SQLE KYNU COL1A1 MMP1 CCND1 ATAD2 CIT PHF19 UBTD1 TRIM59 CCNB1 RTEL1 BCL2L12 EPHA2 C2 CBFB GRB7 SLC22A11 TFRC NCAPG RNF183 PLEKHS1 PLAUR DONSON SLC16A10 HTRA4 NXT2 WDR12 CLCN5 CALCA NUP58 LARGE2 HS1BP3 PLPP2 COL4A1 HSPD1 LRATD2 LPL KLC3 IQGAP3
